Paper: PMC5775228
Gene lists read by software from the paper's tables and supplementary files (Rummagene). Names were converted to human gene symbols, whatever the organism studied; row order is not kept.

Column: fimmu-08-01980.nxml--Gene_name
Caption: mixed cellular infiltrate. A qRT-PCR array (80 genes) detected increased expression of cytokines CXCL9, CXCL**1**  Differentially expressed genes in early pyoderma gangrenosum (PG) papules with corresponding fold change and p-valuesITGAXCD163CD86CD209CD68CD14BST2THBDCD3ECD4CD8aIL-1BSTAT1IL36GCXCL10CXCL9CXCL11CCL18CCL2Foxp3IL-10CCL3CCL5CCR1STAT4GATA3
Genes (23): BST2, CCL18, CCL2, CCL3, CCL5, CCR1, CD14, CD163, CD209, CD3E, CD4, CD68, CD86, CXCL10, CXCL11, CXCL9, GATA3, IL10, IL36G, ITGAX, STAT1, STAT4, THBD
